Source: Rummagene, which extracts columns of genes from supplementary tables. Genes are given as human symbols even where the study used another organism, and not in the table's order.

Genes (1707): AANAT, AARS2, AASDHPPT, ABAT, ABCA2, ABCD2, ABCD4, ABCG1, ABTB3, ACAA1, ACADSB, ACBD6, ACKR2, ACLY, ACOX1, ACOX3, ACSF2, ACTN1, ADAM2, ADAM9, ADARB2, ADCYAP1R1, ADGRL1, ADH6, ADIPOR2, ADISSP, ADK, ADNP, ADNP2, ADRA1A, ADRA1D, AEN, AFAP1, AFDN, AFF1, AFMID, AGPAT5, AGTPBP1, AHNAK2, AHSA1, AIG1, AIMP1, AKAP1, AKAP9, ALAD, ALAS1, ALDH2, ALDH3B2, ALDH4A1, ALDH5A1, ALDH6A1, ALDH7A1, ALG10, ALG12, ALG5, ALG6, ALK, AMD1, AMMECR1L, AMOTL1, AMPD3, ANAPC5, ANAPC7, ANG, ANGPTL4, ANKFN1, ANKMY1, ANKRD17, ANKRD22, ANKRD37, ANKRD40, ANO6, ANP32A, ANXA1, ANXA10, ANXA5, ANXA7, AOC1, AP5M1, APBB2, APC2, APEH, APELA, APEX1, APP, APPBP2, APTX, AQP9, AR, ARF1, ARF3, ARFGAP3, ARHGAP19, ARHGAP35, ARHGAP42, ARHGEF11, ARHGEF5, ARHGEF9, ARID1A, ARID4A, ARMC2, ARMC3, ARMC7, ARMC8, ARMCX3, ARNT, ARPIN-AP3S2, ARSA, ARSH, ARSJ, ASB12, ASB14, ASB2, ASB8, ASCC2, ASIC1, ASIC2, ASNSD1, ATG4C, ATG5, ATL2, ATP13A1, ATP2C1, ATP6V0A1, ATP6V1D, ATP6V1E2, ATRX, ATXN10, ATXN7, AVPR1A, B3GALNT2, B4GALNT2, B4GALNT4, B4GALT3, BACC1, BACE1, BAZ1B, BBS7, BBX, BCKDHA, BCKDHB, BCL10, BCL2L13, BCORL1, BCR, BDH2, BEND3, BEND6, BLNK, BMP8A, BMPER, BORA, BORCS8-MEF2B, BPHL, BPIFA2, BRCA1, BRD3, BRMS1, BRPF3, BTAF1, BTN2A2, BTNL2, BYSL, C10orf71, C10orf88, C12orf43, C12orf57, C16orf96, C19orf33, C1QTNF9B, C1orf115, C1orf21, C1orf74, C1orf87, C22orf23, C2CD5, C2orf42, C2orf72, C3orf22, C3orf70, C5orf22, C5orf34, C6orf89, C9orf78, C9orf85, CABIN1, CACNA1D, CACNA1G, CACNA2D1, CACYBP, CAD, CAMK1, CAND2, CAP2, CASC3, CASP8, CASZ1, CATIP, CATSPERG, CBX1, CBX5, CBY3, CCAR1, CCAR2, CCDC117, CCDC15, CCDC27, CCDC32, CCDC43, CCDC50, CCDC97, CCHCR1, CCK, CCNK, CD99L2, CDC42BPB, CDC42BPG, CDC42EP3, CDC42EP5, CDC42SE2, CDH7, CDK2AP1, CDKN1B, CEACAM19, CEBPA, CEBPZ, CELA3B, CENPF, CENPO, CENPT, CENPVL3, CEP152, CEP57L1, CEP85L, CFAP52, CHAMP1, CHKB, CHMP1B, CHMP5, CHP1, CHRDL1, CHRM1, CHST10, CHST4, CHTF8, CHURC1-FNTB, CIAO3, CIMIP2A, CIMIP2B, CIPC, CISD1, CKM, CLCF1, CLDN25, CLEC14A, CLMP, CLSTN1, CLYBL, CMTR2, CNGA3, CNOT3, COG1, COG7, COL26A1, COL4A6, COMMD10, COPB1, COPG1, COPRS, COPS3, COQ3, COQ7, COX11, COX15, COX16, COX4I2, COX6B1, COX7C, CPB2, CPD, CPLANE2, CPLX4, CPNE4, CPSF4, CREBRF, CRELD2, CRIP3, CRISP3, CRNKL1, CRYBA1, CRYBA4, CRYBB3, CRYBG1, CSE1L, CSNK2A3, CSRNP2, CSTB, CTDSP2, CTNNA1, CTNND1, CTNS, CTPS2, CTTNBP2NL, CTXN1, CUEDC1, CUL3, CUL4B, CUL7, CWC22, CXADR, CXCL11, CYB5R5, CYFIP2, CYP17A1, CYP1B1, CYP27A1, CYP2J2, CYP4F11, CYP51A1, CYREN, CYSRT1, CYTL1, DAG1, DAGLA, DAPP1, DBNDD1, DBNL, DCAF11, DCAF12, DCAF13, DCAF16, DCAF5, DCHS1, DCK, DCP1B, DCTN1, DCTN5, DDIT4L, DDX1, DDX10, DESI1, DHCR24, DHCR7, DHDDS, DHRS13, DHRS7, DHX15, DHX29, DIAPH1, DIS3, DISC1, DLX1, DMAC2, DMRTC2, DMTN, DNAAF5, DNAH5, DNAH9, DNAJB14, DNAJC10, DNAJC16, DNAJC30, DNAJC4, DNALI1, DNER, DNMBP, DPH5, DPP4, DPP8, DPY19L1, DRC11, DRC4, DRD5, DSC1, DSC2, DSE, DTX3L, DUS2, DUSP19, DYNC1I1, DYNC1LI1, DYNC2H1, DYNLL1, DYNLRB2, EAF1, EARS2, EDEM3, EEF1E1, EEF2, EFCAB7, EGFL6, EGLN3, EIF2AK4, EIF2B4, EIF3CL, EIF3H, EIF3M, EIF4EBP2, EIF4EBP3, EIF4G1, EIF5B, ELAC1, ELL3, EN2, ENAH, ENDOD1, ENTPD2, ENY2, EP300, EP400, EPHA4, EPHA5, EPHB3, EPHX2, EPRS1, EPX, ERAL1, ERI2, ERLEC1, ERMAP, ERN1, ERP44, ERV3-1, ESF1, ESRRG, ESYT1, ETF1, ETS2, ETV3, ETV5, EVX1, EXO5, EXOSC8, EYA1, EYA3, EZR, F7, FABP4, FAF1, FAH, FAM107A, FAM110A, FAM117B, FAM120AOS, FAM13C, FAM149A, FAM186B, FAM217A, FAM228B, FAM241A, FAM3D, FAM50A, FAM81B, FAM86B1, FASN, FASTKD5, FAT1, FAXC, FBLN1, FBRS, FBXL14, FBXO16, FBXO21, FBXO4, FBXO44, FBXO46, FCSK, FGF12, FGGY, FGL1, FHIP1A, FHIP2A, FIP1L1, FKBP15, FKBP3, FNDC11, FNDC8, FOCAD, FOXD4L1, FOXE3, FOXF1, FOXJ3, FOXN2, FOXO3, FPGS, FRAT1, FRG1, FRMD8, FRRS1, FTSJ1, FYB2, FZD1, G2E3, GABARAP, GABRG3, GAL, GAL3ST2, GALK2, GALM, GALNT1, GALNT2, GALNT3, GALNT5, GALNT7, GARIN2, GART, GAS1, GATAD2A, GATB, GBF1, GCA, GCC1, GCG, GCH1, GCNT1, GCOM1, GDE1, GDI2, GDNF, GEMIN4, GEMIN8, GET1, GGA1, GGACT, GGH, GGPS1, GHDC, GJC3, GLB1L2, GLT8D1, GLUD1, GLUD2, GMEB2, GMPPA, GNA12, GNA13, GNAO1, GNB2, GNG4, GNG7, GNPAT, GOLGA3, GOLGA4, GOLGA5, GOLGB1, GOLIM4, GOLT1A, GORASP1, GOSR2, GP2, GPATCH1, GPATCH4, GPBP1, GPHA2, GPHRA, GPHRB, GPN3, GPR15, GPR158, GPR75, GPRC5B, GPSM3, GRHPR, GRIN1, GRSF1, GRXCR2, GSPT2, GTF2A1, GTF2B, GTF2H2, GTF2H2C, GTF3A, GTF3C6, H1-3, H2BC13, H6PD, HACD1, HACE1, HAUS4, HBS1L, HDAC10, HDDC2, HDHD2, HDHD3, HEATR1, HEBP2, HECTD3, HERC3, HEXIM2, HGS, HHIPL2, HIBADH, HIF1A, HK1, HK2, HK3, HKDC1, HMG20A, HMGN4, HMGXB3, HNRNPA3, HNRNPF, HNRNPK, HOMEZ, HOXA2, HOXD12, HPSE2, HRC, HRG, HSD17B1, HSD17B14, HSD3B1, HSDL2, HSPA4, HSPA4L, HTN1, HTR1B, HTR6, HYCC2, HYOU1, IARS2, ICA1, IDH3A, IDI1, IFI27L1, IFNL3, IFT46, IL1R1, IL1RAPL2, IL20RA, ILDR2, ILKAP, IMMP2L, IMPA1, IMPDH2, ING5, INHBC, INHBE, INS, INSM1, INTS13, INTS15, INTS2, INTS5, IP6K3, IPO11, IPO5, IQCB1, IQGAP2, IRAK1, ISCA1, ISOC1, ITCH, ITIH4, ITIH6, ITM2C, IZUMO1, JAGN1, JAK2, JAM3, JMJD4, JPH1, JPH3, JUP, KANSL2, KARS1, KAT5, KAT6A, KAT7, KATNA1, KATNAL2, KATNIP, KBTBD4, KBTBD7, KCNN2, KCNN4, KCNQ3, KCNT2, KCTD1, KCTD11, KCTD14, KCTD7, KDELR3, KDM3B, KDM5A, KDM5B, KDM5D, KDM6A, KDM8, KHDRBS1, KIAA0319L, KIAA0586, KIAA1217, KIF16B, KIF1A, KIF20B, KIF21A, KIFC1, KITLG, KIZ, KLF11, KLF16, KLF5, KLHL18, KLHL32, KLHL33, KLHL34, KMT2D, KMT5A, KPNB1, KRAS, KRT222, KRT80, KRTAP26-1, KY, L3MBTL3, LAMC1, LAMC2, LANCL1, LARP1, LARS1, LASP1, LAYN, LCA5, LCMT2, LENEP, LFNG, LGALS16, LGI3, LGR4, LGR6, LIN54, LIN9, LINGO2, LINGO3, LINGO4, LITAF, LLGL1, LMAN2, LMNTD1, LNP1, LNPK, LNX1, LONP2, LPCAT1, LRCH4, LRIF1, LRMDA, LRP4, LRRC26, LRRC37A2, LRRC39, LRRC40, LRRC8A, LRRIQ3, LRRTM1, LSAMP, LSM10, LSM12, LTB4R, LUZP1, LUZP2, M6PR, MAGEB18, MAGED2, MAK, MAMDC2, MAML3, MAMSTR, MAN2A2, MAN2B1, MANEA, MAP2K1, MAP3K3, MAP9, MAPK15, MAPKAPK3, MAPRE2, MARCHF6, MARK1, MARK2, MATK, MATR3, MAU2, MBD1, MBNL3, MCPH1, MED21, MED24, MEF2B, MEGF9, MEIOC, MEIS3, MERTK, METAP2, METTL13, METTL17, METTL24, METTL25B, METTL4, METTL5, METTL9, MFSD11, MFSD2A, MICU2, MID2, MIDEAS, MINK1, MLLT3, MLNR, MMAA, MNAT1, MNX1, MOCS3, MORF4L2, MPHOSPH6, MPP2, MRGPRD, MROH8, MRPL10, MRPL4, MRPL49, MRPL9, MSH6, MSL2, MSMO1, MSRA, MT1B, MT1F, MT1G, MT1X, MTFR1, MTHFD2L, MTHFS, MTHFSD, MTIF2, MTM1, MTMR1, MTSS1, MUC5AC, MUC5B, MUC7, MUL1, MYC, MYF5, MYF6, MYH7, MYL2, MYLK4, MYO10, MYO18B, MYO1C, MYOZ2, NAA25, NAGLU, NAPEPLD, NAPG, NARS1, NAT10, NAXE, NBPF20, NCAN, NCEH1, NCK1, NCKIPSD, NCOA1, NCSTN, NDE1, NDNF, NDUFA3, NDUFAF2, NDUFB1, NDUFS1, NDUFS3, NECAP2, NEDD1, NEK4, NEK5, NEK6, NEK9, NELL2, NEMP1, NEXN, NFE2L1, NFKB1, NFX1, NHEJ1, NHSL2, NHSL3, NIBAN1, NIPSNAP1, NIPSNAP2, NKAPD1, NLGN3, NLRP6, NLRX1, NME4, NOCT, NODAL, NOL3, NOL7, NOMO1, NOMO2, NOMO3, NPC1, NPC1L1, NPHP4, NPY4R, NR1H3, NR2F2, NR3C2, NRG1, NRGN, NRIP2, NRP1, NT5C2, NTN1, NUCB1, NUDCD1, NUDT15, NUDT17, NUP133, NUP153, NUP210, NUTM2D, NWD1, NXPE2, NXPH4, OCEL1, ODAD2, OLFML1, OMP, OPALIN, OPN3, OR10G3, OR10S1, OR14K1, OR1K1, OR2A4, OR2A7, OR2H1, OR4A15, OR4A16, OR4C12, OR51D1, OR51S1, OR5C1, OR5M3, OR5W2, ORC1, ORM1, ORM2, ORMDL1, OS9, OSGIN2, OSTC, OTX1, OXSM, OXSR1, P2RY1, P3H4, P4HB, P4HTM, PA2G4, PABIR1, PABPC5, PACRG, PACSIN2, PAGE4, PAIP2B, PAK3, PALM, PALS1, PANK4, PARP4, PARS2, PAX9, PBX4, PC, PCDH18, PCDHAC1, PCDHAC2, PCDHB1, PCDHGA12, PCDHGA7, PCDHGB1, PCDHGB2, PCDHGB4, PCDHGB7, PCDHGC3, PCDHGC5, PCIF1, PCMT1, PCP2, PCP4, PCSK6, PDCD11, PDCD6, PDE11A, PDE8B, PDGFC, PDHA1, PDIA3, PDIA4, PDK2, PDK4, PDP1, PDPR, PDS5A, PDS5B, PDZD8, PDZK1, PEBP4, PEG3, PEX12, PEX19, PEX2, PEX3, PFAS, PGBD1, PGK1, PGM1, PGM3, PGM5, PGRMC1, PHB1, PHF2, PHF8, PHGR1, PHOSPHO1, PHTF1, PHYHD1, PI4KA, PIERCE2, PIGC, PIK3CG, PJA1, PKIG, PKN2, PKNOX2, PKP4, PLA2G2C, PLA2G4C, PLA2G4D, PLAC9, PLCB1, PLCD1, PLCG1, PLEKHA1, PLEKHA8, PLEKHM1, PLEKHM3, PLGRKT, PLOD1, PLPP4, PLS1, PLXNB3, PMEPA1, PMS1, POF1B, POFUT1, POLH, POLI, POLN, POLR1D, POLR1G, POLR2A, POLR3A, POLR3B, POLR3D, POMGNT2, POPDC1, POU5F2, PPARD, PPEF2, PPFIA1, PPL, PPM1A, PPM1N, PPP1R10, PPP1R11, PPP1R27, PPP1R7, PPP1R9A, PPP2R1A, PPP2R3A, PPP2R5D, PPP5C, PRB3, PRCP, PRDM2, PRDX3, PRDX6, PRELID1, PRELID3A, PRKAR1A, PRKD2, PRKDC, PRKG2, PRKX, PRLR, PRORP, PRPF19, PRPF4, PRPF40B, PRPS1, PRPS2, PRR12, PRR15L, PRRC2A, PRRC2B, PRRT1, PRSS21, PSD4, PSG11, PSMA1, PSMC1, PSME3IP1, PTCHD3, PTER, PTGES, PTGIS, PTGR1, PTN, PTPN1, PTPN13, PTPN3, PTPN6, PTPN9, PTPRF, PTPRM, PTPRU, PUS3, PUSL1, PVALB, PYROXD2, QDPR, RAB10, RAB17, RAB33B, RAB35, RAB3B, RAB3GAP1, RAB40A, RAB41, RAB43, RABGAP1, RABGGTB, RABL6, RAD9B, RAI1, RALA, RANGRF, RAP1GDS1, RAPH1, RASA2, RASD2, RASEF, RASL12, RBBP5, RBFOX3, RBM12, RBM47, RBMS2, RBMXL1, RBP1, RCC2, RCN3, RDH11, REEP3, RELN, REP15, RER1, RESF1, RFC1, RFPL2, RFPL3, RFX5, RFX6, RHOBTB1, RIC8B, RIOX2, RIPPLY1, RMND1, RMP64, RNF111, RNF112, RNF144B, RNF169, RNF19A, RNF212B, RNF32, RNF4, RNF43, RNGTT, RNPS1, ROCK1, ROCK2, ROPN1B, ROR1, RORC, RPA3, RPH3AL, RPIA, RPL10, RPL21, RPL24, RPL31, RPL36A-HNRNPH2, RPL37, RPRD1B, RPRML, RPS12, RPS27, RPS28, RRM2B, RS1, RSL24D1, RSPH3, RSPO2, RSPRY1, RSRC1, RTF1, RTTN, RUBCN, RXFP3, S100A11, SACK1E, SAFB, SALL2, SALL3, SAMD4B, SAMM50, SAR1B, SAT2, SCAI, SCAMP2, SCAPER, SCGB2A2, SCN2A, SDE2, SDHAF2, SDR9C7, SEC14L1, SEC24C, SEC61A1, SECISBP2L, SEH1L, SEL1L3, SEMA4A, SENP7, SEPTIN12, SEPTIN4, SEPTIN9, SERF2, SERGEF, SETBP1, SETD3, SETSIP, SF3A1, SF3B3, SFTPA2, SFXN2, SFXN3, SGCZ, SGPP2, SGTA, SH3BGR, SH3BGRL2, SH3BP4, SHCBP1L, SHF, SHISA5, SHISA6, SHLD2, SHMT1, SHMT2, SIAE, SIGLEC15, SIPA1L3, SIRT1, SIVA1, SIX5, SIX6, SKAP2, SKIC8, SLC13A3, SLC16A1, SLC23A1, SLC25A24, SLC25A51, SLC27A2, SLC30A4, SLC34A3, SLC35A4, SLC35B1, SLC35F6, SLC37A4, SLC39A11, SLC39A14, SLC39A7, SLC39A8, SLC3A2, SLC41A2, SLC43A1, SLC44A1, SLC4A2, SLC6A19, SLC7A4, SLC7A6OS, SLC9A6, SLC9B2, SLC9C1, SLFN5, SLIRP, SLIT1, SLITRK6, SMAD5, SMARCA1, SMARCAD1, SMARCC1, SMC1A, SMC5, SMC6, SMCO4, SMIM13, SMIM15, SMIM20, SMIM35, SMOX, SMPD1, SMPD3, SMPDL3A, SMR3A, SMURF1, SMYD5, SNAP29, SNAPC3, SNED1, SNRNP27, SNRNP48, SNRPD1, SNUPN, SNX1, SNX12, SNX18, SNX9, SOCS6, SOHLH2, SON, SORCS2, SOS2, SOWAHB, SOX2, SP2, SP5, SPANXC, SPATA31F1, SPATA33, SPIRE1, SPTBN2, SRCAP, SREBF1, SREK1IP1, SRL, SRMS, SRP72, SRPK1, SRPRA, SRRD, SRRT, SSR1, SSR3, SSTR1, SSTR2, ST3GAL3, ST8SIA6, STAG1, STAG2, STAM, STEAP2, STEAP3, STK16, STK32B, STK38, STK39, STXBP4, SUCLG2, SUFU, SUMO3, SUOX, SUPT16H, SUPT6H, SUPT7L, SVIL, SYCE2, SYS1, SYT1, SYTL3, SYTL5, TAB1, TAB3, TADA2B, TADA3, TAF1, TAF3, TAF4B, TAF6, TANGO2, TAOK1, TARS1, TARS2, TAS2R10, TAS2R30, TAS2R5, TAS2R50, TASP1, TATDN3, TBATA, TBC1D12, TBC1D14, TBC1D8B, TBCB, TBCK, TBK1, TC2N, TCAF1, TCEA3, TCEAL3, TCEAL5, TCEAL6, TCEAL7, TCF12, TCF20, TCTA, TDRD1, TDRD5, TEC, TELO2, TENT4B, TENT5B, TEP1, TET1, TEX10, TFAM, TFF3, TFPI2, THADA, THAP10, THAP11, THTPA, THUMPD3, TIGD7, TIMM10B, TINF2, TK2, TKFC, TKT, TLCD1, TLCD2, TLCD5, TM9SF3, TM9SF4, TMC1, TMCC3, TMCO4, TMED10, TMED2, TMED4, TMED5, TMED7, TMEFF1, TMEM100, TMEM102, TMEM109, TMEM117, TMEM123, TMEM127, TMEM129, TMEM14A, TMEM150A, TMEM175, TMEM181, TMEM185B, TMEM219, TMEM220, TMEM222, TMEM225B, TMEM236, TMEM248, TMEM254, TMEM35A, TMEM43, TMEM53, TMEM59, TMEM81, TMEM86A, TMEM89, TMEM91, TMEM94, TMEM97, TMPRSS5, TMX2, TMX3, TMX4, TNFSF13, TNNC2, TNNI1, TNPO2, TNPO3, TOB2, TOP6BL, TOPORS, TOR1AIP1, TP53BP1, TPD52, TPD52L2, TPI1, TPP1, TPR, TRAF6, TRAF7, TRAPPC8, TRIB3, TRIM25, TRIM26, TRIM27, TRIM35, TRIM39, TRIM56, TRIM58, TRIM62, TRIM63, TRIP4, TRMT5, TRMT61B, TRNT1, TRPC7, TRPM8, TRPV5, TRUB1, TSC22D3, TSPAN6, TSPAN9, TSTD2, TTC38, TTC39B, TTC39C, TTC5, TTC9, TTI1, TTK, TTLL1, TULP3, TWNK, TXN, TXNDC5, TXNDC9, TXNL1, TYW5, U2AF2, UBA5, UBAP2, UBE2D4, UBE2G1, UBE2H, UBL4A, UBXN7, UFC1, UGT1A8, UGT2B28, UGT3A2, UMAD1, UMOD, UMPS, UNKL, UPF1, UROS, USF3, USP17L1, USP19, USP28, UTY, UXS1, VAC14, VCP, VEGFD, VEZT, VGLL4, VHLL, VIPR1, VIT, VPS13B, VPS16, VPS26C, VPS33A, VPS37A, VPS37D, VPS4A, VPS52, VTI1A, WASF2, WASHC2A, WASHC2C, WDFY2, WDHD1, WDR12, WDR13, WDR19, WDR25, WDR3, WDR35, WDR41, WDR44, WDR48, WDR89, WFDC6, WIPF2, WNK3, WNT8B, WSCD1, WWC3, WWOX, XCR1, XPNPEP1, XPO7, XRCC4, XRRA1, XYLB, XYLT1, YTHDC2, ZBTB11, ZBTB6, ZBTB7B, ZBTB9, ZC2HC1A, ZC3H12C, ZC3H13, ZC3H4, ZC3HAV1L, ZCRB1, ZDBF2, ZDHHC1, ZDHHC4, ZDHHC5, ZFP90, ZFYVE1, ZFYVE9, ZHX1-C8orf76, ZHX2, ZIM3, ZKSCAN8, ZMYND19, ZNF106, ZNF140, ZNF142, ZNF155, ZNF181, ZNF189, ZNF19, ZNF222, ZNF225, ZNF226, ZNF264, ZNF287, ZNF316, ZNF37A, ZNF385B, ZNF395, ZNF398, ZNF425, ZNF45, ZNF454, ZNF487, ZNF496, ZNF550, ZNF562, ZNF569, ZNF570, ZNF613, ZNF614, ZNF624, ZNF639, ZNF641, ZNF646, ZNF667, ZNF687, ZNF688, ZNF714, ZNF778, ZNF780B, ZNF821, ZNF839, ZNF843, ZNF844, ZNF860, ZNFX1, ZNG1F, ZNHIT6, ZSCAN2, ZSCAN32, ZSCAN5A, ZSWIM1, ZSWIM9, ZWILCH, ZWINT, ZZEF1
Column: Table4.XLSX-ceRNA_network_edges-from_Node; Table4.XLSX-ceRNA_network_nodes-symbol
Caption: Click here for additional data file

Paper: PMC8672116
